Paper: PMC5406743
Source: Rummagene, which extracts columns of genes from supplementary tables. Genes are given as human symbols even where the study used another organism, and not in the table's order.

Column: CRIM2017-3615354.nxml--Analyte
Caption: patient than in controls, while levels of IL-2, IL-8, CCL11, and VEGF were lower (**Table 2**)  Analysis of patient and controls cytokine profileImmunoregulatoryIL-1bIL-1RAIL-2IL-4IL-5IL-6IL-7IL-9IL-12 (p70)IL-10IL-13IL-15IL-17CCL11IFN-γLeukocyte chemoattractantsCCL2CCL3CCL4CCL5CXCL10G-CSFGM-CSFIL-8TNF-αAngiogenesisVEGFPDGF-BBbFGF
Genes (17): IL9, CCL2, IL13, IL5, IL7, IL2, IL10, CCL4, IL15, CCL3, CXCL10, CCL11, IL17A, IL6, VEGFA, IL4, CCL5
